Paper: PMC12230005 (part 5 of 7)
Gene lists read by software from the paper's tables and supplementary files (Rummagene). Names were converted to human gene symbols, whatever the organism studied; row order is not kept.

Column: Table3.xlsx-Neutrophils-names
Genes (630): ARPC5, MX2, HNRNPK, SERPINB6, FCGR1A, UQCR10, CDKN2D, HSBP1, ATP5F1D, TSPO, TNFSF13B, CFL1, SAT1, UTRN, WDFY3, SAMHD1, NDUFA3, BTG1, FYB1, LILRB2, DUSP1, IRF7, TLE3, PAK2, HRH2, RPS18, MAFF, GRINA, CLK1, SSR4, MTDH, BCL2A1, RPS20, HCAR3, TREM1, AREG, IFI35, MYADM, AHNAK, BZW1, LCN2, PNRC1, LST1, HCLS1, FOSL2, MAP3K1, HNRNPU, KTN1, C1orf162, TNRC6B, EIF5, FPR1, CD14, GBP2, SULT1B1, KLF4, TUBB4B, M6PR, FFAR2, DDX46, SH3BGRL, PDCD4, MCEMP1, LAMTOR4, P2RY13, TPM4, MT-ND6, PHACTR1, RPL19, CASP1, ATP6V1B2, CEBPB, RNF149, TRIB1, INSIG1, SELPLG, ITM2B, VAMP8, NUCLEOLIN, RAB32, RAP1A, CYSTM1, ACTR2, PPP1R18, FAM133B, CAT, TPP1, SLC6A6, H3-3B, GLUL, RPL7, HMGA1, S100A12, GNS, PRELID1, TNFAIP3, CDC42SE2, ADD3, RPS12, ELOB, RAB10, MS4A6A, IL1B, SERP1, FOSB, MYO1F, GPSM3, RSRP1, SYK, IFNGR1, RPS27, PYCARD, RPL23, LILRB3, TANK, HLA-E, ATP6V0E1, PRKCB, HINT1, SAMD9L, DDX17, PHC2, PKM, ADGRG3, IRF1, RPS25, RNF213, RPS13, MARCHF1, DOCK8, ARPC2, ENTPD1, GLIPR2, CD63, CDA, MIER1, SH3BGRL3, SELL, LPCAT2, GYG1, PELI1, CSNK1A1, BCL10, PKN1, CCPG1, ZFAND5, LRRK2, LAPTM5, CTSC, CTSZ, RFLNB, PLSCR1, MT-CYB, S100A10, FOLR3, PAG1, GPI, IFNGR2, RPL9, MAPK14, CMTM6, CNIH4, SGK1, DNAJA1, RBM39, DCP2, ATP5MC2, NDUFA11, WAS, CD164, SAMSN1, HNRNPH1, CD52, MX1, CALM1, RPL18A, COXFA4, LPP, OAZ1, GNB2, MAP1LC3B, RPS29, NDUFS6, JAML, CAPZA1, TUBA1A, ABCA1, DDX5, VPS13C, TSC22D3, S100A8, HLA-B, TUBA4A, SNAP23, MYCBP2, UBE2L6, MBNL1, DUSP6, HIPK3, ATP6V0B, ATP2B1, MSL3, IFIT2, CD36, RAB31, REEP5, RPS8, TYMP, PILRA, LYST, TPT1, YWHAZ, TIMP1, IER2, VAPA, MYO1G, BAZ1A, PAIP2, RAD23B, TAGAP, MMP9, RNASET2, SLC37A3, IL1RN, PSME2, RPL12, TMSB4X, CFLAR, CCNL1, ANXA3, PPT1, TMBIM6, CNBP, MPEG1, CARD16, NCF2, IFI6, CYP1B1, PTPN6, DNTTIP2, CD302, HCK, GLIPR1, ARPC5L, MT-ATP6, ACTN4, RPS5, RGL4, RPL11, NKG7, RPS21, PIK3AP1, HNRNPA2B1, RAC1, CELF1, TFDP1, CKAP4, PGLYRP1, ITGB2, VCAN, CUX1, TMBIM4, TMEM154, IVNS1ABP, MT-CO1, SLC11A1, GLRX, PLP2, SESN2, CST7, FKBP5, C12orf57, IL2RG, VIM, SERINC1, ATF6, VAMP5, RPL8, SP110, CYBB, PPP4R2, JARID2, CEBPD, FPR2, MT2A, ISG15, SERPINA1, TNFAIP6, H3-3A, RTN4, DBI, COX6A1, LAP3, GSTO1, CD44, PROK2, RPS24, LRRFIP1, HSP90AB1, RPS11, LY6E, RBM47, RBM25, MLF2, PTBP3, EMP3, RPS19, JPT1, GSTP1, BST2, TKT, CDC50A, BBLN, TLR4, KANSL1, RPL13, RPS27A, MSRB1, RPL36A, HLA-C, NDUFB3, CYBA, ATP5MF, SNX10, RPL22, IFNAR1, LDHA, SUMO2, GADD45B, ADGRE5, CPVL, SET, RHOB, RPSA, STAT2, SBF2, PTAFR, RGS2, MYL12B, MCL1, JAK3, ANKRD13A, SLC16A3, BLVRB, HLA-DRA, HLA-DRB1, QSOX1, MBOAT7, MT-ND4, ASPH, GBP5, STXBP2, RHOG, TRIM38, COTL1, RPL23A, CTSD, TMSB10, S100A4, ARL6IP5, BACH1, APOL6, RPL36AL, NABP1, RPL13A, SNX6, JUNB, AIF1, VMP1, SMOX, NDUFB1, CSRNP1, CALM2, STAT1, FGR, TAGLN2, GPR65, THBS1, SLC2A3, TMEM123, LTF, LYZ, IRAK3, FGL2, TRIM22, MBP, TMEM167A, RIN3, RPS26, SNX3, GNB1, IFRD1, ENO1, IFI30, BLOC1S1, RPL5, METRNL, SOD2, PSMA4, RPL35, SH3BP2, TLN1, PSMB3, PPP1R15A, PRKAR1A, RPL28, TBXAS1, CD74, DNAJC15, RPS23, SRSF5, IGSF6, PFKFB3, RPS17, SUB1, KLF2, PTPRC, RAP1B, ARHGAP26, MARCO, DHRS9, SPI1, S100A9, ADAR, PECAM1, PSTPIP2, FCGR2A, RPL38, HMGB1, MT-CO2, CTSS, ACTR3, IFITM3, BCL6, SMCHD1, CD82, TAP1, NBN, GRN, RPL10A, FCN1, XRN1, B2M, SECTM1, PARP14, EID1, APLP2, PPP1R10, ANXA2, MAX, PLK3, CD55, ATP5MK, SKAP2, C16orf54, SAMD9, STX3, BCLAF1, UNC93B1, PFKFB2, ACTG1, ACSL1, EVI2B, JUN, EIF4A1, RPL3, TMEM165, ALOX5, CD53, SRGN, SRSF7, ISG20, CD163, KLF6, CTSH, GALNT2, FUS, IFI44L, WNK1, EGR1, PLAAT4, RAB11FIP1, CTBS, SRRM2, CSK, MAFB, ARPC3, LAMP1, DEK, DDX60L, MNDA, DOCK11, RIPOR2, CD177, NCF1, MAPKAPK2, CST3, DDT, C5AR1, PLEK, GAS7, TMEM208, IFITM2, DDX3X, CANX, IFI16, WARS1, QKI, PRDX1, MDM4, ALPL, PSAP, MT-ND2, ZDHHC19, DYNLT1, RPL18, NDUFB11, SLTM, TUT4, HIF1A, CSF2RB, MICOS10, ZNF394, SLC25A37, RPS9, HERPUD1, ANXA1, SLC9D1, CCND3, SEC61B, CTSB, GK, GMFG, ATP5F1E, SRSF2, TNFAIP2, NIBAN1, JUND, HLA-A, CXCL8, GNAS, GBP1, CPPED1, CASP4, SHISA5, ATOX1, UBALD2, NR4A2, ETV6, PABPC1, HNRNPC, OSTF1, OLFM4, AQP9, LSP1, MT-ND1, MT-ND5, SIGLEC10, PSME1, SMAP2, ACTB, FCGR3A, RPL27A, RPS2, MMP8, CALR, TBCA, UPP1, USP15, COX7C, RPS4Y1, RPL36, LYN, WSB1, NDUFB2, MT-ND3, CR1, ACAP2, MFSD1, UBE2R2, DDX21, FCGR3B, RPS4X, ZFP36, CD46, RPL41, RNF145, MYL6, JMJD1C, GAPDH, WDR74, SRSF3, FCGRT, MT-ND4L, DPYD, EHBP1L1, NINJ1, PSMB9, EIF2AK2, HMGB3, PHF11, GNAQ, BLOC1S6, XAF1, HSP90B1, PTPN2, CDC42EP3, CLEC4E, BPI, CCL4, MAPK1, RPL4, VOPP1, NPC2, PLAC8, STEAP4, RBMS1, ARHGDIB, TAPBP, S100P, UBL5, HNRNPA3, IFIT3, ICAM3, ADAM10, FOS, GJB6, ATP5ME, CSTA, APBB1IP

Column: Table3.xlsx-Platelets-names
Genes (1385): NAPA, TNNC2, ROCK2, STAT3, WNK1, FAU, INKA1, OST4, SRSF8, YY1, PIK3CB, PTPA, RPS25, LARP1, INSIG1, CARD19, IL6ST, AFF1, MGST3, TSC22D4, EIF4G3, BNIP2, LRRFIP1, PRPF38B, TMED9, RAB4A, NFE2, RPL21, TMPRSS3, UQCRQ, CTSW, SLC35B4, PF4V1, UNC45A, RNF145, GSTO1, KLF9, ZBTB16, TBXAS1, MIER1, TMF1, NDUFA2, MCUR1, UBL4A, GTPBP2, PDE5A, RPS3, PITPNM2, DDX3X, CTNNB1, RPA1, SEPTIN6, JAK1, CTNNBIP1, DAPP1, BICD2, TBXA2R, PPP4R2, RC3H2, HCST, RPS4X, ATP5PF, RPS9, IFITM3, BABAM2, TOP1, RAB30, PRDX4, SLA2, ANAPC16, UPF3A, TRAPPC2, APRT, ARL6IP5, MAN1A1, FAM32A, AFAP1, UBA7, PBRM1, DIPK1B, MBNL1, KIFAP3, MYCT1, NPRL3, TAF10, GRHL1, GAPDH, RPN2, IRS2, ZFYVE21, BORCS6, MBOAT2, LTBP1, H2BC11, GATA1, LMTK1, COMT, CBL, DBNL, PEAR1, PRKCD, RPS7, DSTN, AVPR1A, HDAC5, CARHSP1, TAOK3, TRIP11, NUCB1, PNRC1, CD36, CIRSR, ATP6V1F, GPCPD1, STK4, ID2, SCGB1C2, DNAJC4, UBC, TOMM5, G3BP2, TPM4, MIF, ISCA1, CD14, CFLAR, ACOT7, SEC11C, MTPN, B2M, PKM, HINT2, SERF2, P2RY12, RPL26, ATP6V0B, KDM7A, FIP1L1, TBCB, ANKRD28, SAR1A, TMEM256, XPNPEP1, SPOP, EMC3, RPL7A, MT-ATP8, HBB, RPL10A, PON2, ZNF326, ASAP2, REXO2, NEDD8, ERP29, LRBA, COX17, TMEM59, VCPIP1, TOLLIP, SLC40A1, NSD3, YWHAZ, CORO1B, DNM1L, PHF3, NSMCE3, CAMTA1, CD63, RAB3C, MAFG, F2RL3, RNF115, PPM1A, RPL18A, TXNIP, RPL19, GFUS, LCOR, TZMP1, SSR4, HEXIM2, CREBRF, IGF2BP3, FBXW5, TM2D2, MCTP1, RPLP2, PYCR2, ENSA, RNF24, SLC11A1, ISCU, CCDC85B, ARHGAP5, MOB1B, NDUFS5, TNIP2, JMJD1C, KLHL6, RPS21, ECHS1, SUPT4H1, TAB2, PEBP1, EIF3E, NFKBIA, TXN, RAP2B, ZNF185, H3C10, TAX1BP3, ZNF431, WDR1, ATP5ME, S100A9, IFI27L2, TSPAN32, C1GALT1, HLA-DPB1, ACAD8, E2F3, HSCB, CALU, ATP6AP2, ZNF428, HEMGN, ROGDI, DYNLL1, MAPRE1, TPP2, STOM, STON2, ANXA11, BTK, GSTP1, LCP1, ZC3H7A, SEPTIN9, TMEM258, FYN, CAPZB, RSF1, NDUFA5, FKBP5, SH3BGRL3, G6PD, LRP12, NDUFA13, GPSM3, DAB2, RUFY1, ACTR3, DNAJC9, RPL13A, MED13L, TOMM7, PPBP, GPI, HDIP1, TLK1, VEGFC, IRAK3, HK1, DOK2, SERPINI1, DNAJA1, EIF5, NDUFB2, NDUFA6, EGLN3, ARID4A, LAT, INF2, RPL3, NCK2, CDKL1, RPS29, EPB41, LY6G6F, MAPK14, CIAO2B, TMEM87B, ZCCHC17, WIPF1, WDR44, COX7C, FOXN2, KCNK6, USP47, ECH1, SNCA, RAB10, C19orf33, ANO6, P2RX1, TRAPPC3L, TSPO, RPL27, ACADVL, BRD4, SENP6, PTPRJ, UQCRB, ENO1, SLC2A3, LY6G5C, CAPNS1, BTF3, WWP1, PFN1, HBG2, CLCN3, ARHGDIB, CHLSN, TTC39B, ARMC7, PTMS, CD69, CST3, REX1BD, TPST2, RPL15, ASB8, DDX6, FOXO3, ATF4, ARPC3, HSPA1A, MITF, ACRBP, UBA52, UBE2H, USF2, UNC13D, CYCS, PPP2R2D, SLC35E1, MED13, ENDOD1, CARMIL1, RB1CC1, MRPS10, MAP4K4, PTGES3L, LYST, CCL5, COX6A1, RAP1B, GPX4, ETS2, DMAC2L, CHD4, KMT2A, MPST, EHD1, CLDN5, AHR, EEF1B2, BBLN, BCAP31, CTSA, PPP1R12A, TRA2B, GADD45A, PDGFA, ORAI3, RPS12, ZNF451, LGALSL, P4HB, WASF2, CARD8, PECAM1, PRDX6, NBDY, ANKRD33B, ERICH1, LHFPL6, RPL4, RPL5, DEDD, MAOB, FXYD5, RBM38, NID1, CBFA2T3, SRSF10, NUCB2, HIPK1, EMC6, UBB, JUND, LRRC8D, RESF1, MAGED2, ARID5B, SMC3, ADIPOR1, M6PR, MEF2C, PTGDR, PRMT2, LMNA, PHF20L1, TMEM230, COX6C, PTGIR, AMD1, FYB1, RTF1, RNF11, SMIM10L1, TESC, NSD1, GET1, CDK2AP2, PPP4R3B, ZDHHC12, SEC11A, SIAE, IER2, RPL30, MICOS10, SCFD2, PPIF, KMT2C, PF4, DYRK1A, LEPROT, STXBP5, RDH11, ATP5MF, MTRF1L, MARCHF2, TSTD1, LMAN1, TBL1XR1, NDUFB6, SIAH2, HELZ, H2AZ1, RBPMS2, TIMP3, PAFAH1B1, CXCL5, PTP4A2, CGGBP1, YPEL5, DYNLRB1, YY1AP1, CDC37, RABAC1, TSPAN9, NDUFB11, SESTD1, HIGD1A, ARL15, EIF1, SELENOW, RAB32, SLC10A3, COX7B, ATN1, PSMA7, TEX264, S100A8, USP33, RPS2, UBE2L3, BID, MDM4, KLHL42, SETX, BLTP1, SERPINE2, TSPAN2, PRUNE1, GSTM3, ANAPC15, CCDC71L, GNG8, CTSZ, NCOA3, PLP2, RPL14, LYPLAL1, ADAM10, H2BC5, GRK5, RNPEPL1, PELI2, CNN2, PRKAR2B, RPS27A, GSK3B, KLHL24, PSME4, WWC1, RPL8, MAPK3, TPM3, FNBP1L, SRRM1, ELF2, MEIS1, PDIA3, GNA13, NINJ1, TTC33, CNST, NT5C3A, LTAP1, RPL35, CGRRF1, IFRD1, ABTB1, DGUOK, FRMD3, CASP4, RSU1, CLEC2L, MYCBP2, SAV1, CPEB4, VKORC1L1, CLINT1, PSAP, PRRC2C, MYL6, HDHD2, HAPSTR1, AKAP9, FAH, TUBB, RTN3, RAB27B, MOB3C, STXBP3, F13A1, SLC25A5, MKRN1, MINK1, ANKRD12, EVA1B, TMEM106C, DCLRE1A, PDE3A, STUB1, EIF2B2, RAB14, SON, RIPOR2, RTF2, PRKCB, ELOVL7, ZFP36, HDGF, PMVK, TLE5, IFNGR1, CDK2AP1, TMEM248, ST3GAL4, METTL22, LSR, STX7, RPL6, VKORC1, HLA-A, ZNF267, WFDC1, TRIM8, NINJ2, CAPN1, PADI4, SRGN, LGALS12, TNFAIP8, MAP4K5, NPTN, CTSC, SNX3, LYN, RHOA, MFF, TMEM64, SLFN14, ANP32B, RPL23A, CAVIN2, DDOST, PLEK, MAPK1, POLR2E, SH2B3, RPL28, HOOK3, WASHC1, FAM89B, SHOC2, UBE2B, VAMP8, MFAP3L, IRX3, LIPA, ARHGAP45, BACH1, ERBIN, YOD1, CYLD, DUSP1, RPL36AL, VPS26A, TBC1D15, HMGN2, TMEM40, SEPTIN4, CERT1, CRBN, RPL11, SLC25A39, RAB8A, ANAPC5, PABPN1, VAPB, CDV3, TC2N, CPT1A, CRELD1, MINDY2, ACTG1, RPL13, RHEB, SSX2IP, TALDO1, RPLP0, CEP350, WTAP, SRSF5, IGF2BP2, PAIP2, PTPN12, SNRPN, FAM177A1, RIOK3, TCP1, CIRBP, JUNB, PTPN18, GHITM, EMP3, NCOA4, GNAQ, PARD3, CAB39, FYTTD1, H1-0, FKBP8, NAA38, HBA1, B3GNT2, PET100, GTF2A2, FBXL3, TMEM120B, RPLP1, PGAM1, ABRACL, BROX, SOD1, LCN2, STXBP2, RAC2, RPL39, RPS27, ARL2, TNNT1, COTL1, PIK3R1, TAOK1, TADA3, LAMP1, NDUFB3, SSBP2, AMFR, RPL37, INAFM2, CMIP, RNF8, HBA2, PTK2, DCTN3, EPS15L1, TTK, ITGA2B, GSTK1, PARK7, HSPB1, RPS3A, ATP5IF1, ATP5MC2, CD99, PGRMC1, TAL1, MIS18BP1, TBPL1, DENND6B, ELOC, KLF2, TIPE1, LZIC, MTFR1L, KIF5B, CDC5L, USP12, POLR2L, AKAP19, HADHB, CHIC2, RBM39, FOXN3, SPARC, MTMR10, RPS15A, FBRS, CMTM5, LSM3, SRSF7, CD151, SYMPK, H2AC8, UCP2, SLC25A3, NCKIPSD, NCKAP1, LAMTOR2, RCOR1, KIF2A, PLTP, MT-CYB, ZNF778, PDLIM7, OSTC, CALR, CST7, RIT1, CXCL16, ADH5, REST, GABARAPL2, TRIM24, RHOBTB1, EIF2AK1, DPP7, PPP1R18, BAG1, H2AC6, PIP4K2A, TPM2, RPSA, EIF4E, ATP5MC3, GATA2, MTURN, WDR83OS, MEF2A, ABCC4, SPX, GPBP1, ZNF518B, DDX17, WDR26, ARHGEF12, PLEKHF2, SLC9A9, COX5A, UQCR10, PDIA6, VPS37B, SMIM5, RPS23, PHPT1, AIF1, VASP, N4BP2L2, TUBB1, GP9, TUBA1C, TYMP, RAB13, MTDH, ETV6, IFITM2, RPS10, ATP5F1B, PPP4R3A, MOB4, TBC1D20, SHARPIN, RBM3, ZFAND2A, HHEX, ARL6IP4, CLU, YAF2, RPL12, CLTB, HMGB1, SPPL3, MBTD1, DHRS3, SEC14L1, SELENOF, PAPSS1, DRAP1, IST1, COXFA4, ARMC8, PRELID1, RAMP1, GK, LSM4, PPP6R1, GSN, FLI1, AKIRIN2, SUZ12, TRAPPC6A, DDX5, VAMP3, FXYD1, COL6A3, TBCA, CTR9, ATP5F1E, SH3BGRL, CA2, SMIM3, ARPC2, TSC22D3, MEPCE, SELP, MLEC, THBS1, FHL2, MYLK, NDUFB7, NDUFAF3, PNRC2, RNASET2, EPOR, CETN2, TM7SF3, PGK1, MAN2A2, CHD9, HNRNPA1, PFDN5, TRAPPC1, MMD, PSMF1, RAB5IF, RHOQ, PLEKHO1, KLF6, STRADB, MCRIP1, ERV3-1, ZSCAN29, DYNLT3, KIAA0513, CSDE1, UBALD2, COX8A, H1-2, MT-CO2, EEF1A1, RPL22, SLU7, YBX3, KRT8, ATP5F1C, FAM204A, MZT2B, MANF, PABPC1, TUBA1B, UROD, UBXN2A, PRKAR1B, COPE, HPGD, HTT, AHCTF1, CSNK1A1, SREK1IP1, MT-ND1, BRK1, NME4, ADISSP, ATP5MG, TRIM58, NLK, RPL31, YBX1, ITPRID2, FCGR2A, DAP, RNH1, ROCK1, DEK, RPL9, PTAFR, TRIM13, BIN1, CETP, TMED2, SNN, ARF3, GCLM, AP2S1, ZEB2, MTHFD2L, KMT2E, NFE2L2, SMARCA2, PPIB, RPS5, FGFR1OP2, STAG2, SCN1B, SLTM, GNG11, BRD3, PSME1, HSD17B12, ARPC4, ARHGAP6, SELENOK, CDK5RAP2, RPL18, STK24, STRN, PBX1, TREML1, CALD1, CAPZA2, LNPEP, DGCR6L, SELENOT, KIAA1586, LRRC8B, LDHA, STRAP, CHD1L, DSE, H4C3, LDHB, SMPD1, BANF1, TMEM14C, ELF1, CTSS, SP3, LAPTM5, HINT1, BRI3, CPNE5, DGKD, TXNL4B, UBL5, ZYX, GPAA1, CD226, ALDOA, DNM3, TERF2IP, SEPTIN11, ATOX1, COX6B1, RPL32, CLDN15, PPDPF, FTL, PTTG1IP, LGALS3, PDZD8, PTBP1, EIF5A, GRAP2, PNKD, HLA-F, CHCHD2, SPCS1, PSMA2, PTPRA, RABGAP1L, PTEN, TAF11, UBE2G1, HSP90B1, LSM14A, CCPG1, TNIK, NDUFA1, LYL1, CEP162, SH3BGRL2, SQSTM1, EPS15, PRDX5, AKT3, MYL12A, MYL9, DIPK2A, SRSF3, HIPK2, ANAPC11, TMEM91, RPL29, BMP2K, EID1, HEXIM1, MINDY1, SMS, AKIRIN1, CLIC4, GNB5, SLC30A1, MED10, ICAM2, SAT1, FKBP2, OSBPL8, PCP2, PPIA, SPOPL, CD82, BTG1, THOC2, PIP4P2, RAD21, HMGN1, CCNB1IP1, TTYH3, SRP14, RBBP6, RSRC2, MAPKAPK2, GUK1, KLF3, CHST13, HNRNPLL, HOMER2, H3-3B, VEPH1, C12orf75, ZFP36L1, GFI1B, WAC, RASGRP2, FKBP1B, TWF2, CMTM2, RPS24, USP15, RPS6, NDUFB8, GTF3A, SMNDC1, MTSS1, NCOR1, TPRKB, STARD3NL, KCNE3, ZFAND2B, MAP1A, FERMT3, CELF2, ATP5MJ, SNW1, ABHD14B, NXF3, TMBIM6, TSPAN14, SRC, HPCAL1, IQGAP2, SRSF4, TMOD3, SGMS1, COX4I1, CANX, AFTPH, ITGB1, TMSB4X, RECQL5, CDC42SE2, SRPRA, SMDT1, DENND2C, TMEM158, NRDC, LIMS1, NDUFC2, FHL3, ZNF24, PKHD1L1, PLA2G12A, BET1, KAT6A, GNAI2, UQCRH, HERC1, FHL1, PTPN6, YES1, GTF2B, CHMP2A, CCNL1, SPNS1, RPS11, CYB5R1, MISP3, SPOCD1, PROSER2, TNFSF4, NACA, AKT1, S100A12, CYBA, SLMAP, FAM107B, SDC4, CMTM6, STAM, BRD2, SAMD14, RPS14, DNAJB6, TPI1, SCAND1, CDIP1, PBX2, R3HDM4, FARSB, SLC25A6, LY6G6F-LY6G6D, ARPC1B, ACTB, RALY, MAVS, VCL, LBR, RGS18, DENND4C, PPP1R14A, OSTF1, PLIN2, EGF, FIBP, ING5, LXN, SHMT2, S100A11, PDCD10, TSPAN18, BMP6, ARF5, NT5C, AP3S1, OS9, TUT7, PCMTD1, RYBP, SENP5, JAK2, TPM1, HPSE, PDAP1, PLD3, HLA-B, RNASEH2C, FRMD4B, RPL37A, ZNF385A, YIF1B, MEST, TRAK2, TAGLN2, CD37, ATP2C1, EPB41L3, RBX1, NFATC1, HNRNPF, NAP1L1, GNAZ, TTLL7, ATOSB, PROS1, SEC61G, BEX3, FAM110A, BSG, H2AJ, FOS, NICOL1, BNIP3L, RPS19, MOB1A, ATP5MK, PPP1R15A, CSTB, ASAP1, SMIM1, CFL1, KPNA4, TRA2A, MSRB2, HNRNPA2B1, TECR, ATP5F1D, SKP1, SERP1, PPP3R1, SARAF, DAAM1, COPS2, NEXN, YPEL2, C21orf58, SRSF6, SUMO3, HLA-C, PIM1, ADD3, FCER1G, FAM234A, H1-10, PRR13, TMEM219, STMP1, PDLIM1, KCNMB1, ABI1, ENKUR, CDC14B, IRF2, ACTR6, CYB5R3, GSTM4, MACIR, TMEM167A, P2RY1, TET2, FLNA, TSC22D1, CDKN1A, ILK, CUL3, STAU1, RPS28, UFC1, LAMTOR1, ZFAND5, AKAP13, RPL36, AQP10, ATP1B1, CDC42SE1, PHYKPL, F2R, CYREN, COX7A2, ARF1, TMSB10, CAT, PANK2, TMEM140, MORF4L1, PARVB, BIN2, NRIP1, RGS3, PNMA1, VAV3, RCOR3, GUCY1A1, CSRP1, ORAI1, PCGF5, RPL10, CORO1A, UIMC1, POLR2G, C6orf62, CASP3, CTTN, UQCR11, RACK1, MCL1, SPINT2, DNAJB2, RAB1A, ADI1, RPS15, RPS8, TMED10, ITGB5, MECP2, PPP1CA, UTRN, WIPI1, JARID2, MSN, MAX, DENND4A, TGFB1I1, BLZF1, NDUFB4, SDHC, MYL12B, IMPA2, FBXO11, RAC1, FLOT1, NDUFS4, SMOX, VIM, METTL26, ARHGAP18, CTDSP2, RPL27A, ARGLU1, ZNHIT1, AKR7A2, PSMD8, PFKL, ARID4B, KIFC3, SARDH, RHOC, ANXA5, MALL, SNRPD2, C11orf21, DR1, FUNDC2, LST1, THUMPD1, NCOA1, EEF1D, EDF1, ELOB, ARHGAP21, ZNF438, MDM2, NDUFA11, COPS9, EIF4G2, MBP, RDX, STX11, BNIP3, YPEL3, KRTCAP2, EIF1B, RSPH9, EEF2, ARG2, COX5B, QKI, RAB5C, TMA7, CCL3L1, ST6GAL1, RPL38, MDH2, TUBB4B, PDE4D, PTCRA, TPT1, RPS20
